Gene lists read by software from the paper's tables and supplementary files (Rummagene). Names were converted to human gene symbols, whatever the organism studied; row order is not kept.

Genes (27): ADA, ADCY3, ADCY7, ADK, AOX1, CARD11, CCL11, CD40, CXCL2, DPP4, ENTPD1, FAM156A, GART, GNA12, GNB4, ICAM1, IL2, ITIH4, MAPK1, MMP9, MOCOS, PPAT, PRKCB, RMI2, RPS6KB1, SLC29A2, SLX1A
Column: pone.0173825.s003.xlsx-List_of_genes-HepG2
Caption: proliferation/activation, purine nucleotide biosynthetic related processes, proliferation of monocytes/lymphocytes, as well as NF-KB activation (**S2 Table**)  PANTHER over-representation test.(XLSX)  Click here for additional data file

Genes (46): ABCC5, ADA, ADCY3, ADCY7, ADK, ARHGAP30, ARHGAP45, CDKAL1, DCLRE1B, EIF3C, EXOC6, FYN, GART, GMPS, GNA12, GPX1, GPX4, HCK, HSPA6, IMPDH2, JAK2, MAPK1, MGST2, NFKB1, NME6, NOS2, NT5C2, PLAU, PNMA8B, PRKCB, PRKCD, RAC2, RELA, REV3L, SLC29A2, STAT1, STAT3, SULT1A1, TAGAP, TOX4, TPMT, TYK2, UBE2A, UBQLN4, VCL, ZMIZ1
Column: pone.0173825.s003.xlsx-List_of_genes-HEK293

Paper: PMC5344510
